Paper: PMC4951191
Gene lists read by software from the paper's tables and supplementary files (Rummagene). Names were converted to human gene symbols, whatever the organism studied; row order is not kept.

Column: elife-17670-supp3.xlsx-Sheet1-Unnamed_0; elife-17670-supp3.xlsx-Sheet1-Unnamed_6
Caption: pathways, including the breakdown of the branched chain amino acids isoleucine and valine (Figure 7A-**Supplementary file 3**)  Evidence summary for dual roles of human orthologs in propionate oxidation shunt and other metabolic pathways.DOI: http://dx.doi.org/10.7554/eLife.17670.013
Genes (5): ADHFE1, ALDH6A1, ECHS1, HIBCH, ACADSB
